Paper: PMC6853173
Gene lists read by software from the paper's tables and supplementary files (Rummagene). Names were converted to human gene symbols, whatever the organism studied; row order is not kept.

Column: mmc4.xlsx-Sheet-Table_S3_related_to_Figure_4_Expression_signature_of_APN_versus_KPN_primary_tumors
Caption: stroma. Comparison of signatures generated from both the serrated (KPN) and tubular (APN) tumors (**Table S3**)  Table S3. Primary Tumor-Derived Expression Signature of APN and KPN Tumors, Related to Figure 4
Genes (498): ACAP1, ACD, ACSBG1, ACTMAP, ACVR1, ADAM15, ADAMTSL4, AHDC1, AIP, AKR1D1, ANAPC2, ANGPTL3, ANKRD13B, ANP32B, ANXA3, AP5M1, APBB1IP, APOBR, ARHGAP17, ARHGAP33, ARHGDIA, ARHGEF1, ARL6IP5, ARL8A, ARMCX3, ASAP1, ATE1, ATF5, ATF7, ATG13, ATP5MC1, ATP6V0C, ATR, ATXN2L, B3GALT2, B4GALT1, B4GALT5, BCL2L1, BCL9L, BCORL1, BEGAIN, BEX4, BGN, BHLHE40, BHLHE41, BIRC6, BRD4, BTAF1, C1QTNF1, C1QTNF6, C1orf198, C2orf68, C3orf38, C6orf132, C6orf136, CA5B, CAPN3, CAPNS1, CAPZB, CAV2, CBLL1, CBLN1, CCDC15, CCDC97, CCN2, CCNK, CD276, CD37, CD63, CDC40, CDK9, CDKN1A, CDKN2D, CHERP, CHID1, CHRDL1, CIC, CITED2, CLCF1, CLXN, CMIP, CNOT3, CNR1, COG5, COPS6, CPE, CRACR2A, CRTC2, CSDE1, CSTB, CTDNEP1, CTXN1, CUL5, CWF19L2, CXCL17, CYBC1, DACT3, DCAKD, DDX19A, DEAF1, DENND6A, DESI1, DHCR7, DIAPH1, DLGAP4, DMXL1, DNAH8, DOK2, DPF2, DPM2, DSC3, DUSP1, DUSP5, DUSP7, DYNLL2, E2F4, ECM1, EFR3A, EGR1, EHD2, EIF1, EIF2S1, EIF4ENIF1, EIF5B, ELF4, ELL, EMC1, EMC10, EME2, EMP1, ENTREP3, ESCO1, ETV4, EXOC8, FAM171A2, FAM193B, FAU, FBL, FBLN2, FBRS, FHL3, FHOD1, FIZ1, FKBP1A, FMNL1, FOSB, FOSL1, FOXJ2, FOXO1, FOXP4, FURIN, FUS, GABRP, GAR1, GAS2L1, GGA1, GGA3, GIGYF1, GIT1, GJB4, GLIS2, GMIP, GNAI2, GNPNAT1, GPR21, GPR22, GPRC5A, GPX3, GRB2, GREB1L, GSK3A, GTF3C3, H1-1, H1-2, H1-3, H1-4, H1-5, H2AC8, H2BC3, H3C6, H4C4, HDAC7, HEYL, HLTF, HMG20B, HMGN2, HMGN5, HNF1B, HNRNPA2B1, HNRNPD, HNRNPF, HNRNPR, HNRNPUL2, HOMER3, HPCAL1, HSPB6, HTRA3, IER2, IL18R1, IL23A, IL34, IL3RA, INF2, INTS9, IPO13, IRF2, ISG20, ITGA5, ITGB1, IWS1, KCNH8, KCTD11, KCTD15, KCTD4, KDM6B, KIAA1671, KICS2, KIF5B, KLHL9, KMT2B, KPNA2, KRT14, KRT7, KRT80, LANCL2, LARP4, LARS2, LAS1L, LONRF1, LPAR2, LRCH4, LRRC61, LRRTM2, LSM14A, LTBP3, LXN, MAFF, MANBAL, MAP1LC3A, MAP3K4, MAP4, MAP7D1, MAPK11, MAPK12, MAPRE3, MARCKS, MBD3, MBD6, MED15, MEF2D, METTL4, MIB1, MICAL3, MIDN, MINPP1, MNT, MOSPD3, MRTFA, MSL1, MSN, MYADM, MYO9A, MYOF, NACA, NATD1, NBAS, NBL1, NCOA4, NCOA6, NCOR2, NEB, NFE2L1, NHSL3, NKD2, NOL10, NR2F2, NUCLEOLIN, NUDT16L1, NUDT18, NUP62CL, OSGIN1, PABIR1, PABPC1L, PACS1, PARG, PARVA, PARVB, PAX9, PBX2, PCBP1, PCGF2, PCYT1B, PDCD6IP, PDE4A, PDLIM7, PFDN2, PGGT1B, PHACTR4, PHC2, PHIP, PIANP, PIK3C2A, PITPNB, PITPNM3, PLBD2, PLEKHG2, PLEKHM1, POLR1F, PPARD, PPIB, PPIH, PPP1R13L, PPP1R18, PPP1R3E, PPP2R2A, PPP2R5E, PPP4R3B, PPRC1, PRKDC, PROSER1, PRR12, PRR14, PRR15, PRRX2, PRSS22, PSENEN, PSMD11, PTMA, PTPN23, PTPRN, QRICH1, R3HDM2, RAB40C, RAB7A, RAP2B, RARG, RBM15, RBM4, RBMS2, RBPMS2, RELA, RFNG, RFX1, RHOG, RIN1, RIN3, RNF10, RNF170, RNF44, RNF5, RPL34, RPLP2, RPS12, RPS16, RRAGA, RRAS, RTN3, RUNX3, S100A11, SAFB2, SAMD10, SAMD14, SAP130, SCAF1, SCAF4, SCAMP3, SEC61G, SERTAD4, SETD1A, SETDB2, SF1, SF3A2, SFXN3, SKI, SLC16A2, SLC18A2, SLC1A2, SLC25A48, SLC26A1, SLC38A12, SLC66A1, SLC8B1, SLC9A1, SLCO2A1, SMIM10L2A, SNAI1, SNRPD3, SP2, SPOP, SPP1, SPPL3, SRD5A1, SREBF2, SRGAP1, SRGAP3, SRP68, SRRM1, SRSF1, SRSF10, SRSF3, STAC2, STAMBP, STK11, STX4, SUFU, SYDE1, SYNPO, TACC2, TAF15, TAGLN2, TAMALIN, TCEA1, TCF12, TCF20, TCF7L1, TDRD1, TEAD3, TEAD4, TFB2M, TGFB1, TGFB1I1, THRAP3, TIMP2, TM4SF1, TMED9, TMEM109, TMEM150A, TMEM176B, TMF1, TNFRSF10B, TNFRSF12A, TNFRSF1A, TNIP1, TNS2, TP53INP1, TPCN1, TPP1, TRA2B, TRIB1, TRIM46, TRIM8, TRMT112, TRPC4AP, TSLIG3B, TSPAN17, TSPAN4, TTN, TTYH3, TXLNG, U2SURP, UBALD1, UBAP2, UBE2D1, UBE2R2, UBL7, UBQLN2, ULK3, UQCRB, USO1, USP36, VAMP2, VAMP5, VEGFC, VPS13A, VPS13B, WASF2, WBP11, WBP2, WFDC2, WIZ, WNT11, WNT4, WNT7B, WWC2, YIPF3, YTHDF2, YWHAB, YWHAE, YWHAG, ZBED3, ZBED4, ZCCHC10, ZDHHC18, ZFP36, ZFP36L1, ZMIZ1, ZMIZ2, ZNF274, ZNF362, ZNF384, ZNF395, ZNF467, ZNF579, ZNF628, ZNF644, ZNF703, ZNRF1, ZYX

Column: mmc5.xlsx-Sheet-Table_S4_related_to_Figure_4_Expression_signature_of_APN_versus_KPN_organoids
Caption: 2013. Interestingly, when we analyzed organoid expression profiles derived from APN or KPN tumors (**Table S4**)  Table S4. Expression Signature of APN versus KPN Organoids, Related to Figure 4
Genes (499): AAK1, ABCB6, ABCB9, ABLIM1, ABTB3, ACAA2, ACOT11, ACSBG1, ACVR1, ADAMTS17, ADAMTS2, ADCY1, ADGRG7, ADTRP, AFAP1L1, AGO1, AGO2, AGO3, AK5, ALG6, AMPD3, ANO9, AP4B1, AP5M1, APAF1, APOBR, ARFGAP2, ARFGEF3, ARHGEF12, ARID5B, ARL14, ARL4C, ARNT2, ARTN, ASCC3, ASCL2, ASNSD1, ATAD2B, ATF7IP, ATG7, ATM, ATP11C, ATP6V0C, ATP7A, ATRX, AXIN2, AXL, AZIN1, BLTP1, BMPR2, BPIFB4, BRAF, BTBD7, C1GALT1, C21orf91, C2CD5, CA9, CAPN15, CARF, CBL, CBLN1, CCBE1, CCDC124, CCDC77, CCDC85C, CCL20, CCNT2, CCSER1, CD177, CDC37L1, CDC42EP3, CDH6, CDK6, CDKL5, CDO1, CEMIP, CERS6, CFAP43, CHD6, CHD9, CHKB, CHML, CHMP4C, CHST11, CLK3, CNNM1, COBL, COL3A1, COL6A1, COL6A2, COMMD5, COTL1, COX20, COX5B, CPE, CPM, CPQ, CPXM2, CRACR2A, CREBBP, CRKL, CRLF2, CRP, CSF1R, CSF3, CST3, CUL9, CXCL12, CXCL6, CYP27A1, DACH1, DACT2, DAPK3, DBN1, DCP1B, DDX17, DDX60, DEDD, DENND4C, DENR, DIABLO, DIRAS2, DKK3, DLK1, DMD, DNAAF2, DNAH8, DOHH, DRAP1, DSCAM, DTX1, DUSP11, DVL3, DYNC1I1, DYRK2, ECHDC1, EIF1, EIF2B2, EIF4EBP2, ENGASE, EPB41, EPM2AIP1, ETFB, FAIM2, FAM220A, FAM221B, FAM222A, FAN1, FER1L5, FEZ2, FHOD3, FJX1, FLNC, FLVCR2, FMO2, FOXN3, G3BP2, GABPB2, GADL1, GALNT6, GAN, GARRE1, GAS2L1, GATA6, GATAD2B, GC, GET4, GJA1, GK5, GNAS, GPBAR1, GPLD1, GPRIN3, GTF2H5, HABP2, HAS2, HCFC1R1, HDAC4, HECA, HERC1, HERC2, HINFP, HMCES, HOOK1, HOPX, HP, HPX, HS3ST5, HSPB1, HTRA3, HUWE1, IER5, IFFO2, IGFBP3, IGFBP7, IGSF9B, IL13RA2, IL17D, ILK, ING4, IRS2, ISM1, ITGB3, ITLN1, ITPR1, KAT6B, KBTBD4, KDM2A, KDM7A, KHNYN, KIAA1549, KIF1B, KIF26B, KITLG, KLF2, KLF3, KLF5, KLHL17, KLHL28, KMT2C, KMT2D, KMT2E, KRT20, KRT6B, KSR1, L1CAM, LARP1B, LCOR, LCORL, LEF1, LEMD1, LGR5, LIG3, LIMCH1, LMBRD2, LMO7, LNPEP, LPAR5, LRRC41, LRRC8B, MACF1, MAD2L2, MAP6, MAPKAPK5, MARCKS, MARS2, MAST1, MB21D2, MDGA1, MDGA2, MDM4, MEA1, MECP2, MED10, MED12, MGAT5, MMP13, MON2, MRS2, MTF1, MTUS1, MUC6, MYSM1, NAPEPLD, NAV1, NCOA2, NCS1, NDNF, NDUFA2, NEK4, NFIC, NGF, NICOL1, NIPBL, NKD1, NKD2, NKTR, NME1, NNT, NOTUM, NOXO1, NPAS2, NPTX1, NR2C2, NRIP1, NUBP2, NUP98, NVL, OGT, PARP8, PCDHGC4, PCMTD1, PCYT1B, PDCD2, PDP2, PDS5A, PER3, PFDN1, PFN1, PGBDF, PHC3, PHF23, PHKG2, PIEZO2, PIF1, PIGB, PIK3C2B, PIKFYVE, PKD2L2, PLA2G2A, PLA2G5, PLA2G7, PLAGL2, PLEKHG6, PLEKHH1, PLEKHH3, PM20D1, PMEPA1, POLR2D, POU2F1, PPBP, PPIB, PPOX, PPP1R12A, PPP1R9A, PRDM10, PRDM8, PROX1, PRR18, PRRC2C, PSMD5, PTCH1, PTGER1, PTN, PTPN4, PTPRN, PTPRO, PUM1, PUS3, PYCARD, RAD51B, RAD54L2, RANBP1, RANBP17, RANGRF, RAP1GAP2, RASEF, RASGEF1B, RASL10A, RAVER1, RBFA, RBIS, RBM11, RBM15B, RBM3, RBM41, RBM5, RBPMS, RCBTB1, RCOR1, REL, RERE, REV1, RFX5, RFX7, RGMB, RHOD, RICTOR, RIGI, RILPL1, RILPL2, RNF113A, RNF150, RNF38, RNF43, ROBO1, RPL23A, RPL8, RPS10, RPS14, RPS19BP1, RPS3, RSBN1, RUFY3, RUSC1, SAMD12, SAMM50, SAP30L, SBSPON, SCAND1, SCN2B, SCN8A, SCO2, SCPEP1, SDC2, SEC61A2, SENP5, SERPINB11, SETD1B, SETD2, SGK1, SH3BGRL2, SLC12A8, SLC17A1, SLC18A2, SLC19A3, SLC30A2, SLC41A1, SLC6A9, SLC9A3, SLCO3A1, SLFN13, SLPI, SMAP1, SMOC2, SNTB1, SOWAHC, SOX6, SP5, SPEN, SPOCK2, SPRTN, SRD5A1, SRSF4, SSTR2, ST6GALNAC2, STIL, STON2, SUPT20H, SUSD1, TAF1, TBC1D9, TCF12, TFR2, TGFB2, THOC2, TMEM120A, TMEM160, TMEM163, TMEM178A, TMEM45A, TMLHE, TNC, TNFRSF19, TNKS, TNRC18, TNRC6B, TOMM40L, TRAK1, TRAPPC14, TRIM2, TRIM68, TSPAN32, TSPAN5, TUBGCP4, UBE3A, UBN2, UPRT, UQCC2, USP48, USP54, USP9X, UTF1, UTRN, VAMP7, VPS13A, VPS13D, VPS51, WDFY2, WDR19, WDR48, WDR74, WDR89, WIF1, WIPF3, WLS, WNK2, WNT6, WNT7B, XPO4, XRN1, YOD1, ZBTB20, ZBTB37, ZC3H12C, ZDHHC23, ZFP90, ZKSCAN7, ZMYM1, ZNF292, ZNF398, ZNF420, ZNF428, ZNF445, ZNF460, ZNF507, ZNF593, ZNF780A, ZNRF3

Column: mmc8.xlsx-Sheet-Table_S7_related_to_Figure_6_Organoid_derived_KPN_versus_KP_score
Caption: controls metastasis, we examined the transcriptome of tumor-derived KPN versus KP organoids (Figure 6A; **Table S7**)  Table S7. Organoid Derived KPN versus KP Score, Related to Figure 6
Genes (99): A2M, ABCC8, ABTB3, ACVR1, ADAMTS1, ADAMTS2, ADAMTS5, ADH7, AK5, AREG, ARMCX2, ARTN, BASP1, BCAT1, BMP6, BNC2, C4orf54, CALD1, CCBE1, CCDC112, CD109, CDH3, CLDN23, CNNM1, COL4A5, COL6A1, COL6A2, CRP, CUBN, CXCL12, DLK1, DSG3, DTX1, DUSP1, ELAPOR2, ENKUR, EPOR, FJX1, FMO2, FOXK1, FRMD5, FZD1, GC, GOLM2, GRK3, HAS2, HDAC9, HOXC6, HOXD8, HTRA3, IL1R1, INHBA, IYD, KCNH5, KRT6B, LAMA3, LONRF1, MAP4K3, MMP13, NCS1, NPR3, NTN1, NTN4, OLFM1, ONECUT2, PCDHB13, PCDHB16, PCYT1B, PIEZO2, PITPNM3, PLPP3, PLTP, PMAIP1, PPEF2, PRDM8, PROM2, PRSS22, PTK2B, PTPRN, RAB38, RHOBTB3, RTN4, SEMA3A, SERPINA1, SLC24A3, SPEG, SPON1, SRD5A1, SYNPR, TACC1, TGFB2, THBS1, TLR5, TMEM178A, TOX2, TP53I11, VNN1, ZCCHC24, ZDHHC15
